Gene lists read by software from the paper's tables and supplementary files (Rummagene). Names were converted to human gene symbols, whatever the organism studied; row order is not kept.

Genes (9): AXL EGFR FGFR1 FLT1 KDR PDGFRB RET ROR2 TEK
Column: v1.xml-Table_2-RTK

Genes (6): AXL FGFR1 KDR MET PDGFRB RET
Column: v1.xml-Table_4-RTK

Paper: PMC13654986
